Gene lists read by software from the paper's tables and supplementary files (Rummagene). Names were converted to human gene symbols, whatever the organism studied; row order is not kept.

Genes (7): AP3B1 LYST RAB27A SH2D1A STXBP2 UNC13D XIAP
Column: BLOODA_ADV-2023-012217-mmc1.pdf-1-Unnamed_1

Genes (6): AP3B1 LYST PRF1 STX11 UNC13D XIAP
Column: BLOODA_ADV-2023-012217-mmc1.pdf-2-Unnamed_1

Paper: PMC11117018
